Paper: PMC4475485
Source: Rummagene, which extracts columns of genes from supplementary tables. Genes are given as human symbols even where the study used another organism, and not in the table's order.

Column: v1.xml-Table_1-Cytokine
Genes (5): IL7, IL6, IL4, IL10, CCL28
